Paper: PMC10573212
Gene lists read by software from the paper's tables and supplementary files (Rummagene). Names were converted to human gene symbols, whatever the organism studied; row order is not kept.

Column: ijms-24-14820.nxml--Name
Caption: adjuvants is occupied by genetic adjuvants, which are widely used in DNA-based vaccines (see **Table 3**)  Examples of genetic adjuvants and their signaling pathwaysMyD88TRIFIRF1IRF3IRF7HSP70PD-1MDA5NF-κBT-betRIG-ITBK1HMGB1DAI/ZBP1GM-CSFIL-4IL-12IL-2IL-22IL-21IL-15IL-6IL-7IL-23CCL3 (MIP-1α)CCL20 (MIP-3α)CCL19 (MIP-3β)CCL5 (RANTES)CXCL10 (IP-10)CCR7CCL21CD80CD86CD40LFlagellin
Genes (21): CCL21, CCR7, CD40LG, CD80, CD86, HMGB1, HSPA1A, IFIH1, IL15, IL2, IL22, IL4, IL6, IL7, IRF1, IRF3, IRF7, RIGI, TBK1, TBX21, TICAM1
